Paper: PMC7496253
Source: Rummagene, which extracts columns of genes from supplementary tables. Genes are given as human symbols even where the study used another organism, and not in the table's order.

Column: RESP-25-850-s001.doc-0-Gene_symbol
Caption: each gene were not observed between squamous cell carcinomas with and without ILD (Table **S1**)  Table S1. Significantly mutated genes in lung squamous cell carcinoma patients with and without interstitial lung disease. Table S2. Significantly mutated genes in lung adenocarcinoma patients with and without interstitial lung disease  Click here for additional data file
Genes (17): ARHGAP17 ARID1A ATM CDKN2A COL11A2 GLI2 KDM6A KMT2D MAP2 MYCBP2 PIK3CA PLCB3 PTEN RASA1 RB1 SRRM2 TP53

Column: RESP-25-850-s001.doc-1-Gene_symbol
Genes (18): APC ARHGAP35 ATR BAP1 BRAF CDKN2A CTNNB1 EGFR HMCN1 KRAS MMRN1 NF1 PBRM1 RB1 RBM10 SMARCA4 STK11 TP53
